Paper: PMC11377774 (part 6 of 9)
Source: Rummagene, which extracts columns of genes from supplementary tables. Genes are given as human symbols even where the study used another organism, and not in the table's order.

Column: 41467_2024_51767_MOESM5_ESM.xlsx-NKT-gene
Genes (442): CD300A, LAMTOR4, ABI3, GNLY, LAMP1, SELENOK, SNX17, LGALS1, MYO1F, DOK2, ARPC5L, PSME1, RASSF5, RPS21, TAGLN2, TMC6, PPP3CC, CASP4, IDI1, MCL1, COTL1, RPL10, OPTN, OST4, IL2RG, SPCS3, B2M, FCGR3A, BIN1, CREM, AREG, DNAJA1, RPL36AL, CCNDBP1, SAMSN1, PTPN22, FOSB, PARP8, STK17B, CIB1, JUNB, ARRB2, RAP1B, ATM, SHFL, PFN1, HSPA9, AHNAK, MCTP2, SAMD3, MAFF, LMNA, EIF3G, RPN2, IL27RA, APRT, RPL21, SKAP1, HSPA5, RNF115, AOAH, RPL28, GNG2, MSN, TAGAP, TPST2, PARK7, GABARAPL1, EML4, SRI, NCR3, RUNX3, TPI1, DUSP2, PIM1, SLC2A3, ITGB1, DENND2D, EEF1B2, CD7, HSPA1A, RPS2, RPL27A, RPL36, CEBPD, RPLP1, CBLB, SH3BGRL3, FAM177A1, NFATC2, CTSW, RGS2, RPL23A, ANXA2, RNF166, PLAC8, CD53, SH2D1B, STAT4, TENT5C, TPM4, MT-ND3, IL32, EMD, CRIP1, MRPS6, NFKBIA, CYTIP, TGFB1, SQSTM1, RABGAP1L, CALM1, RPL35, PSMB10, CD96, CSK, RORA, ZYX, IFITM3, DDIT3, IRF1, GPI, MACF1, GZMB, UBE2L6, RNF19A, CORO1A, CEMIP2, FCER1G, SURF4, GSTP1, SP100, FOS, CCL4, PDIA3, CSRNP1, SUN2, CLEC2B, TBCB, CXCR4, CKLF, DHRS7, ZFP36L2, RPS19, CYCS, SYTL3, IER2, RPS12, EFHD2, EMP3, CNN2, RBMS1, RELB, MYADM, PRKCH, TXK, CD69, RPS15, TLN1, SSR4, ATP6V0E1, RPS28, POLR2L, GYG1, MPG, IL10RA, RHOC, IL2RB, ID2, MICOS13, PRELID1, MT-CO1, GADD45B, HLA-C, MBP, CARD16, MAP3K8, UQCR11, LY6E, XCL1, HLA-A, ITGB2, CD48, RHOG, ISG15, FYN, G6PD, RPL7A, CYRIB, CD63, MT1X, RPL13, FCMR, STK17A, JAK1, SHISA5, CNBP, ITGAL, TES, FLNA, STARD3NL, HSH2D, CSTB, IRF7, PYHIN1, TMSB10, CHST12, LSP1, TAPBP, PTGER4, RPL26, SLC38A1, IFNGR1, TNIP1, GZMK, TPM3, RAB29, PMAIP1, CFLAR, CLDND1, ZEB2, PPDPF, AKAP13, GYPC, CST7, ALDOA, S100A4, GIMAP1, IQGAP1, ICAM3, CYBA, G3BP2, RPL14, GIMAP7, REX1BD, TCIRG1, RNF213, PTPRCAP, LCP1, SIGIRR, PRDX5, BCAS2, NFE2L2, GBP2, SH3BP1, GZMM, ARHGAP30, ISG20, ECH1, RPS3, CSNK1D, CD160, CCNH, PITPNC1, UTRN, CLIC1, HLA-E, HSPA6, MT-ND4, PSME2, SERPINB1, PSMB8, CD247, MT2A, KLF2, WDR83OS, TYROBP, ARL4C, RPL10A, STK10, IFITM2, PKM, IKZF3, SELENOW, DUSP1, KLRF1, RIN3, SH2D2A, IDS, SELPLG, DNAJC1, ADAM8, CDC42SE2, PPP1CA, BTG1, GNB2, KLRC1, EDF1, RPS27, CTSC, PTP4A1, BTN3A2, TNFAIP3, KLRB1, RASSF1, ARPC1B, TOMM7, VPS37B, S100A10, MATK, RGCC, RPS18, OSTF1, SPN, NR4A1, STOM, APMAP, NFKBIZ, PSTPIP1, VASP, HOPX, GZMA, HMOX2, PRF1, VIM, RHOF, REL, SRGN, CAP1, PLEK, RPL30, TSPO, GLIPR2, GPR65, CALR, RPL8, PPP2R5C, CCL5, DRAP1, GIMAP4, GZMH, PTPN4, RPL12, HCST, TNFRSF1B, PPP1R15A, ARF6, BHLHE40, MYL12A, GLIPR1, ANXA1, HELZ, NKG7, HLA-F, FXYD5, IQGAP2, PSMB9, TMSB4X, FLOT1, TUBA4A, RPS27A, P4HB, RAB8B, ALOX5AP, IVNS1ABP, GNAI2, S100A6, PRKAR1A, GSTK1, GADD45GIP1, NME2, SDF4, RPS29, MT-ND5, PLAAT4, APOBEC3G, RPL41, CMC1, MT-ATP8, ZFAND5, KLRD1, FTH1, HINT1, C12orf75, ARHGDIA, AKNA, HLA-B, RPS25, FMNL1, REEP5, PTPN6, HCLS1, CCL4L2, IFITM1, BIN2, RAB1B, PTGDR, ZNF331, RPS14, LITAF, ZFP36L1, WIPF1, CCL3, ICAM2, RHOB, XCL2, IFNG, CDC42SE1, MT-CYB, PHF20, TRIM22, SCML4, PIK3R1, ADGRE5, CDK2AP2, RASAL3, HSPA1B, NHERF1, ARHGAP9, VAMP8, ACTN4, CMTM3, RPS15A, DBI, YPEL5, FAU, ZFP36, CLIC3, HERPUD2, MYL12B, TSEN54, PRMT2, SERTAD1, TAP1, STK4, OAZ1, EOMES, KLRC3, RPS24, SYAP1, FASLG, RGS1, MIF, PDCD4, EIF4A3, NR4A2, SLA2, BST2, TSC22D3, SRSF7, CD44, ARPC2

Column: 41467_2024_51767_MOESM5_ESM.xlsx-ILC3-gene
Genes (464): SPINK2, BTG1, PEBP1, NDUFA6, BIRC3, RASSF1, TIPARP, CD52, ID2, USP36, PECAM1, MACF1, HLA-DRA, FDPS, MYLIP, NCOA7, PREX1, UBE2J1, ANXA7, BZW1, LTA4H, AHI1, HSPA1A, MARCHF3, H2AX, GPR65, CDKN1A, ANP32E, APMAP, AFF3, TUSC2, HLA-A, DHRS7, RPL8, MRPL18, H2AJ, PNPLA8, BAG1, ATP8B4, ALDOA, NFKBIA, LMNA, SSR3, HNRNPAB, RPL36AL, KRT81, AKR7A2, DEDD2, RASA2, PRMT9, TNFRSF4, RAB8B, LTB, LAMP1, LRRFIP2, SEC11A, CRY1, TSPYL1, HLA-DRB1, PRPF6, REEP5, FDFT1, SLC16A3, ICAM1, DNAJB9, SMAD2, MAP3K8, ACAT2, ICOS, PPP1R15A, RAB8A, ARHGAP9, FOSL2, SGK1, SPRY1, ARL5B, PIK3R1, ATF3, SPN, RCN2, HLA-DQB1, FXYD5, KMT2E, KRT86, CDC37, WTAP, MPG, BCL3, DDIT4, RNASEH2C, GATA3, ADGRE5, CLDND1, HNRNPA0, CD69, TIMP1, NFE2L2, ITM2C, PABPC1, SDF4, LMO4, HOOK3, EEF1G, PDE4B, INPP4A, CD74, NHERF1, RORC, NFKBID, EIF3L, VIM, NDUFV1, AKAP17A, PTPN1, AURKAIP1, ZFAND2A, PLP2, SEC14L1, LAT2, PBXIP1, NR4A3, ANKRD10, TACC1, TNFRSF25, PRKRA, PHYKPL, SLA, TOB1, CAPG, YPEL5, IL7R, BSG, DUSP1, CCDC69, IFITM3, HNRNPUL1, ILK, RELB, HPN, VAMP8, RPLP1, XCL2, FLNA, MOB4, SRPRA, TPI1, DCAF11, KDM6B, GNB2, NR1H2, GSTP1, TMX4, PTGER4, RAB37, PAK1, DNAJA1, MAP2K3, PRDX5, ZNF331, KLRB1, EIF5, REX1BD, TESC, DNAJB6, EIF2AK2, FAM177A1, ST3GAL1, SSR4, METTL21A, AUP1, FNBP1, SELENOK, SLC25A39, SAR1A, EIF1, DDX27, EML4, CKLF, YWHAH, NSMCE1, RERE, S100A4, ELL2, ARL4A, RANBP2, OTUD5, ATP6AP1, SCN1B, RARA, CD55, TXNL1, SRSF5, PNRC1, BUD31, FUCA2, REEP3, LAIR1, TEX30, NR4A2, RAP1B, ECH1, ECHS1, LDLRAD4, KMT2C, ATOX1, HLA-DPA1, TTN, JMJD6, FAM50A, ELOVL5, ENO1, FHL1, APP, IRF1, ETFA, RNF115, NUP58, TNIP1, NFATC1, SMIM10L1, IGFBP7, KIT, NINJ1, LPXN, EDF1, IFRD1, BAZ2A, SYAP1, FIBP, FMNL1, PGLS, NAA10, MRPL33, RBPJ, HEXA, FOS, CSNK1D, RNFT1, NFU1, SRI, NEU1, SACM1L, FTH1, BHLHE40, CASP3, GNA15, SESN1, XBP1, DUSP10, IFNGR1, GHITM, CIRBP, SF3B4, ANXA1, XCL1, MYADM, GABARAPL1, CNDP2, CDC42SE1, PSMA6, FCER1G, ATF7IP2, HELZ, HSPA4, SF3B5, AREG, MOB3A, LTC4S, TNFRSF18, NFKB2, ARHGAP10, UBB, PPP2CA, ARF4, ETF1, SLC25A3, CSRNP1, RNF138, ACTN4, HUWE1, SERP1, CD83, BRD2, PSME1, TYROBP, RUNX3, RHOB, RIN3, PTOV1, FXYD7, TMEM256, ELAVL1, NXT1, CCDC107, TPM4, TGFB1, SNX9, CAT, CUTA, PPP1CB, IL23R, GRAMD1A, PPP1R11, TNFSF11, SQSTM1, LTA, LSP1, ZFAND5, HLA-DPB1, NME2, SH2D1B, ZFP36L1, MED30, PLD3, WDR45B, TSC22D3, NR4A1, MACROH2A1, STX5, DNAJC1, GSN, STARD3NL, CYCS, PTP4A1, POLR1F, SKIL, MAP1LC3B, KDELR2, MORF4L2, CLIC1, TLN1, REL, SPTAN1, BCAS2, MCL1, PNPLA2, RAC1, DCXR, MT-ND1, TCIRG1, CD58, HECTD1, IL2RB, CITED2, SLC25A36, ZC3H12A, RHOC, UBC, CD63, DYNLT3, HSBP1, TAGLN2, NCR3, ZNF326, SPART, ZBTB16, IDS, SYTL3, MAFF, JAML, CMTM6, EIF4A3, RAB11FIP1, PNP, PHF1, HSPB1, HSP90AB1, FOSB, CXCR4, GPX4, KLF2, TNFAIP3, MAPRE1, HERPUD1, ANKRD37, S100A11, TMIGD2, NUDT16L1, ZFP36, DDX3X, PIM3, OAZ1, SMAP1, TOX2, IRF2BP2, VPS37B, CTSA, GYG1, PRNP, RILPL2, SMC5, CHMP1B, DDX3Y, LRPAP1, HMGN3, AAK1, NME3, CTNNB1, ITGB1, ACSL3, RNF19A, AGPAT5, BST2, RAB1A, G3BP2, HSPA5, PDIA3, PER1, CHD1, GPR108, PSMB1, STIP1, TNFSF13B, PHLDA1, YWHAQ, MBP, GPBP1, POLR2L, NFKBIZ, TRAPPC2B, CD44, CTR9, BEX2, TPT1, CCNH, CXXC5, ATP6V0C, LAMTOR1, ANTKMT, EZR, MRPL28, MIS18BP1, SIVA1, PLCG2, CREM, VDAC1, SRGN, PTPN22, AHR, ARHGEF7, YTHDF3, IRF7, GLIPR1, GBP5, CTSW, LST1, ADI1, CNOT2, JUND, LRRC59, IL4I1, IER2, RGS2, HAGH, SSBP2, RTN4, PLSCR1, GRINA, TSPO, CRTAP, ARL6IP4, TENT5C, DEGS1, NAA38

Column: 41467_2024_51767_MOESM6_ESM.xlsx-Sheet_1-Supplementary_Data_3_Spatial_distance_varying_genes_inferred_by_TSO-his
Genes (1840): MCM2, CXCL1, TNFRSF12A, BTLA, ADAMDEC1, PDE4B, MSN, FBXL12, THNSL2, CST7, FCRL5, S100A2, FN1, PI3, SCEL, ID2, LTBP2, MAZ, STK4, NTS, KLHDC7B, RPS11, FCRLA, SFPQ, TOR3A, B2M, EVA1B, RNASE1, SAA2, RPL18A, CCL17, NCF4, APOL1, SSH1, LTBP4, MRPL22, KRT15, JADE2, FOS, TNNC1, NEIL1, SECTM1, LY6D, RBM47, RPL27, TYROBP, MROH2A, MYL4, RAB11FIP4, CDCA8, QPCT, LAP3, BASP1, SAMSN1, CENPN, MAF, RPS6, RPL10, ZNF703, GIMAP1, RANBP1, CADM1, SLC75A1, ASB2, VIPR2, CCL21, MNDA, CCNB2, EVA1C, QSOX1, APP, CD226, MIB2, SLA, CDCA3, MAFB, RMND5A, DEFB1, IFNGR1, RHOF, GCG, C1orf54, SFMBT2, IRF1, DENND5A, MLN, RPL8, KIF19, LRIG1, RPL13A, LGALS9, CD70, DUSP22, LMNA, CCL20, SCARA3, SCGB2A1, KRT2, TPM1, A4GALT, PLAU, APOE, PRRX1, SPINK5, MYL1, LILRB4, ACSF3, TNFRSF19, MAPK15, IL3RA, MCAM, SLC46A1, EMP1, ALDH3B2, PDGFRA, IRF8, CCDC88B, FOSL2, IL1R2, EPPK1, CCDC50, VDR, IL12B, CD1C, SPATA20, EPB41L4B, FABP6, CSH2, MMP1, DCC, SDC1, DNPH1, FMNL2, CST3, LAMP1, MXRA5, CD79A, PTGIR, GFI1, MAD2L2, PKP3, RPL27A, RNF130, SERPINB2, SNX22, P4HB, TNFSF12, DLX5, PTMS, CDKN2B, FAM43A, CAPG, CCL26, CREG1, RPL4, FGD6, MACROH2A2, OSMR, SEL1L3, SNN, LMO2, MLLT11, TCEAL7, TPT1, SCGB2A2, MYH3, TACSTD2, F11R, SPINK9, MAL, TEAD2, EPHB3, UBD, SCPEP1, TNFRSF10B, COL18A1, TMPRSS3, CSTA, TMEM176B, ZNRF1, GNLY, TUBA4A, CPE, ATP1B1, SYT11, ACE, RPL12, IL27RA, PPP1R9B, NTHL1, CLDN7, GNS, NINJ1, LYPD3, CHD1, NNAT, VPREB3, ARID5B, GUK1, PIN1, HMGB1, IFITM3, MTRFR, GPX2, MAGOH, RABGAP1L, TNFAIP2, LIMS2, ANXA2, RNASEK, P2RY10, MCM7, RPS9, GATM, NAGK, NCF2, FTH1, ANTXR2, COX17, MT1E, PIK3IP1, PTCRA, C1S, DIS3L2, MYL5, MAP3K8, ZNFX1, CDK1, MSC, M6PR, CLEC2D, NPPA, RPTN, SAC3D1, GCNT4, HES2, LIFR, TIFAB, MYH7, TCF12, THBD, ICAM4, FAM107B, LACTB, CYLD, RHPN1, CD4, APOC3, SAT1, RPL24, ALPK2, DHRS3, RGS13, CD74, LETM1, P3H4, LY96, SUCLG2, SLAMF8, ITLN1, BTN3A3, GRN, UPK3A, PRMT2, MCM3, SP140, GABRA5, PCNA, PDZK1IP1, S1PR5, CCL4, CCDC71L, KLRK1, COX7A1, PRAP1, MT2A, GTF3A, MDM4, RPL41, CDKN2C, NPC2, RCN1, PAFAH2, EBF1, PTK2, PAX2, PLOD1, NKAIN4, FDCSP, ADAM12, WNT5B, FCGR2A, RPL14, TSPAN33, CD3G, HOPX, H2AZ1, MST1R, PIN4, NEK6, ITGB1, DUT, GLB1, NUSAP1, TRIM34, CTSB, RAG1, KRT77, TSPO, COL9A2, IGSF9, ZNF593, CD68, SLC9A2, COX7A2, TIMP2, MOB3A, CD1B, RPL36A, ALDH1L1, SCARB1, SMIM22, EPCAM, RPS26, LSM5, HEY1, CCL25, CD3E, CNPY3, TYMP, PTK7, ACTB, GIMAP5, PCK2, CCND3, CCL19, SERPINB1, IGFBP4, CX3CL1, TPI1, MBP, FAM151A, STAP2, PFDN5, CCDC3, ST14, NUDT1, SKA3, CCDC167, TRABD2A, SPRR2G, HTR3A, GNA15, TNC, CAPN2, CSF1R, GBP5, HSPA1A, RASSF4, CAMK2N1, IL13RA1, SERPINE2, PLEKHF1, RASSF2, TNFRSF4, NPDC1, TSPAN13, TPD52, CASP14, TNFRSF11A, PFKFB3, FLT3, CD63, CD37, DUSP1, TTR, CD53, REEP5, MXD3, UBE2C, NCF1, TAGLN, CKB, SLAMF7, RAB31, PSME2, ANKRD22, FMNL3, SLC9A7, SLC16A9, JUN, S100A4, KDELR2, MPEG1, EVL, ACTC1, SCML4, CCR9, HCK, FURIN, PNRC1, IDH2, MYBPC1, CD38, GZMM, MT4, FSTL3, CD163, SERPINB3, ENO1, IGFL1, HRK, CD40, PRMT7, HMGN3, CSTB, SYNGR3, EPHB6, CD3D, CD59, MCL1, SIVA1, ERBB3, BTN3A1, ASAH1, C2CD4A, GPR132, RRM2, ADK, ASF1B, CALML5, ARL6IP5, BMF, SQSTM1, CYTIP, HVCN1, CXCL10, RPS6KA1, CPNE5, DBH, MYL2, CDSN, CD99, PSMB9, ITGA3, SRSF3, RPL10A, RNASEH2B, NRG1, IL32, COL22A1, CLDN3, CRIP1, EVI2B, PKMYT1, GDF15, CLPTM1L, ITGAX, RPS15, PML, OSBPL5, SLC16A3, ZNF267, PSTPIP1, RPL23, EMP2, EIF2AK2, PHACTR1, AIRE, NOTCH2, LCN2, ARHGEF7, MYL11, IGFBP7, CLU, MX1, CLSTN2, MVP, FLG, NELL1, CLDN1, PLK1, NFKBIA, POGLUT1, BANK1, COL1A1, CD151, CYP2S1, RGCC, PDXK, KRT9, UQCRQ, COMMD7, MYO5B, RNF145, PRG2, KIF26B, TM6SF1, GPX3, RPLP1, ACTG1, PPP1R35, DSE, RPS27, LZTFL1, RAG2, ISLR, KRT16, KRT1, KLHL22, SMARCA2, CYTH1, AHNAK, RAB7B, CYP26A1, CKAP4, VMO1, CCDC107, CYB561A3, CENPM, MAP3K1, SLC31A2, IFIH1, PKIG, PSME3IP1, HDAC7, CCL22, P2RY14, ZFP36L1, LAIR2, LAPTM5, PPL, MMP25, H2AZ2, BCL2L1, TNFSF13B, PGLYRP4, CENPV, STAT1, PIGR, KLF5, LGMN, OLFM1, MYB, IRF2BP2, BATF, FAM124A, FXYD5, GZMK, MREG, VCAN, LYPD2, RAMP1, FZD2, DDX60, ZEB2, CAMK2D, MAFK, SCT, KRT80, CYP2U1, SNX8, ITGAV, RNF19B, ZNF821, PLSCR1, DBI, NAMPT, SESN3, SPI1, C19orf33, APOL6, FCGR2B, CLEC9A, SRGN, GPR137B, CD44, TUBB6, GAL, HMGB2, FUT7, HES6, NPB, RPLP2, CRTAP, APOC2, CLIP2, SPP1, SNX11, NOTCH3, VAV2, EPB41, LFNG, MGAT3, VIM, SELL, ARPC1B, H2AX, UNC93B1, WARS1, SCGB1D1, SLC2A5, COX8A, TAP1, SBNO2, ZWINT, SPRR1B, STAP1, SNRPE, LY86, BTG2, MGP, CALR, XCR1, VAC14, MTA3, ARPP21, GZMA, C1QA, TMEM176A, RAB29, NFATC1, SLC34A2, ANXA5, XCL2, RAB13, PLEK, SCARB2, MAP1A, COMMD4, FBLN1, PTGR1, C1orf162, CEBPB, CTSH, CXCL13, CCL5, TMPRSS13, MX2, NUF2, USP18, RPS12, SNX9, NCAPG, MIMS2, CDC42SE2, MARCO, HAPLN3, SPON1, CD1E, SLURP1, CEBPD, LGALS3BP, LYPD1, GALNT1, CDH1, TNFSF10, PCSK6, CDKN1C, GMFG, IL21R, NFKBIE, RNASE6, FOXC1, PDLIM4, CDH26, PBK, ACSBG1, EHD4, ENPP2, ARRDC3, ADAM19, FBXO27, RPS29, CD40LG, ABLIM1, NKD1, C1R, TGM1, CXCR3, RPS14, COXFA4L3, TPM4, PYGB, NFIL3, GNAI2, APOL3, UHRF1, RPL39, RAD21, SERPINF1, RASSF6, AUTS2, CD19, ADM2, BATF3, SMS, IDS, TIMP1, SERPINF2, KCNMA1, NFKB2, CISD1, GAA, ABCD3, SRP9, CORO1B, RPS15A, CACNA2D1, MDK, CLIC2, LY6E, KCNQ1, CCL1, SKA2, PERP, RELB, LACRT, PLXNC1, GADD45G, DRAM1, TUBB, RAN, RPS5, HINT2, EPHX3, RPL13, UGP2, MIA, ACTN4, TNIP1, CCR6, CCL2, DIRAS3, NFKBIZ, LAMP3, SDC4, PKDCC, MARCKS, GBP4, BSPRY, FKBP5, CST6, CALM2, PRDM1, CYRIA, TMEM45B, MYO7A, PCBP4, CSN2, NFE2L1, CASP1, STMN1, SPRR3, GRAP2, ANXA1, SMIM1, EMP3, ABHD17C, SPTB, ANPEP, IFI44L, CCNA2, SLC25A5, HNRNPAB, SST, GLRX5, DHCR24, KIAA1217, CCND1, MUC1, JAG1, ICAM1, SLCO3A1, GPR155, F3, RPS3, RGS1, ADAM8, CD58, NREP, ZBED2, KLRB1, NFATC3, RPS23, CYBRD1, RPL32, TBC1D9, ATF5, TMPRSS4, ERBB2, S100A8, METRNL, TNF, MMP14, FAS, RPL21, ITIH1, TOR4A, ALOX12B, CYP27A1, TLR10, VASH1, DST, ACP5, SH3BP5, EYA1, UPP1, RPL37A, ISG15, CDKN2D, SCD, GABRP, IFIT3, ID3, DNTT, SDR16C5, S1PR1, ELF3, TNNI1, ELOVL7, EMILIN3, IDO2, IER5, PSORS1C2, RPL17, PPFIBP2, PIK3AP1, CMTM6, S100A6, APBB1IP, PSEN2, TFPI2, UQCR10, TLCD1, GJA1, SH2B2, YBX3, SGK1, KRT31, PLEKHO1, RNF213, KRT36, ARPC4, EIF3E, NR1H3, BMP2K, TCF7, KRT5, PSMA6, TNFAIP3, GNG4, TIGIT, PIK3CD, LGALS1, FBP1, ANXA6, UBE2F, SULF2, SBSN, OPN3, RCAN3, CFLAR, ATOX1, CYBB, GHRL, LIPG, CARD9, RPS28, DENND2D, DTX3L, TRIM16, PSME1, CCNF, CD14, HTRA1, ARPC2, FOXO1, BIN1, NRARP, IFITM2, SKIL, OAS2, GSE1, CNFN, ITPRIPL2, PTGES, SAP18, NLRC5, CTSL, BCAP31, CCK, TRIB1, BCAM, PDE3B, ZNF496, PREX1, LEF1, GLCCI1, TMBIM1, CTNNA1, CD48, NGFR, IRX3, ANKRD33B, EWSR1, TCL1A, RORA, TRIM69, CPLX1, INTS1, CILP, GNG8, E2F2, PPA1, RPL23A, RPL35, CENPU, SERPINB6, TAPBP, C1QC, S100A9, ANK3, HERC6, MYL9, PRDX2, RPL37, RPS10, CCND2, SLC7A7, MIF, ALDH2, CLEC7A, COLEC12, LRRK1, CFB, RPL7A, PELI2, LGALS3, LAMP5, FSCN1, PKP2, ITM2B, SIRPA, TNFRSF14, UBB, EGFR, MAP1LC3A, SP110, CRB2, SLC22A17, KCNMB1, SEC61G, ITGB7, ZBTB38, TBC1D4, GAPDH, PLXNB2, MYOG, ACOT9, CALB1, IFIT2, SERPINB4, JAK3, TRAT1, DAPP1, MT3, DTX4, CARD16, HMGN2, TMEM38A, UBA52, CITED4, FXYD6, SLC46A2, CDKN3, PDGFA, CDC20, BAHCC1, SEMA4C, CENPW, TNFRSF13C, PRAME, SERPINB7, CCL27, ZBTB46, SGPL1, PMEPA1, LGALS7B, TFEB, IRF9, GDA, BCL2A1, PTTG1, HNRNPH1, BCL11B, TMEM150C, XBP1, CKS2, LGALS2, FABP5, ESYT1, BCL2L14, VAMP8, TRAF1, MMP19, TNFSF13, CADPS, SCML1, CBFA2T3, PCBD1, PSAP, TNNC2, MOB3B, TMSB4X, PYDC1, PRNP, ITGB8, EEF2, MATK, PARP9, P2RY6, NUB1, RSL1D1, SYNPO2, ITGB2, HJURP, GPI, TRIM38, ANKRD29, TRAF4, AGTRAP, CNR2, LAPTM4A, TMCC3, PRKCH, RHOG, NDUFA1, FBXL15, TMEM219, ZNF280D, LSP1, SPINK6, H1-10, RAB8B, SLC22A23, PLEKHO2, CREB3L1, HERPUD1, FUS, RPS20, HMOX1, MAN2B1, MAP3K14, IGSF1, CFH, PPT1, PRCP, SH3TC1, TNNT1, HAVCR2, TMEM132A, SLC15A3, S100A11, TNFSF11, C3, SPSB3, TOMM7, SYTL2, SULT1E1, DLGAP4, HNRNPA2B1, SDK1, CARD18, HMGB3, SCO2, LAG3, ADAR, IRF7, KRT14, ARHGEF10L, HDAC1, LTBP3, TNNT3, CSF2RA, LITAF, SPHK1, NME2, GMNN, AEBP1, LTBR, FAU, RPL36, A2M, PYY, ADTRP, RAB11FIP1, EFHD2, CD5, SLC5A6, PADI2, IFI44, TBATA, PAX5, PLIN5, CBLC, KRT18, NCCRP1, RORC, ATP2A3, CSNK2B, TMA7, SOD2, TGFB1, ADORA2A, THEMIS2, STAT5A, RPL38, STK17B, GPR82, CDCA7L, NDNF, TPX2, FGFR3, PITHD1, SMC4, ENG, SNRPB, TNFRSF18, YBX1, FLRT3, NPL, COL4A4, RPS17, DCN, POU2AF1, TRIM29, ACTN2, RGS3, ALCAM, CSF1, C2CD4B, IFITM1, SPINT2, KLK6, LDLRAD4, RHBDF2, C1QB, SPINT1, NNMT, BTG1, DEFB4B, DSP, HEXB, ATIC, PEA15, IL2RB, IL10RA, CD86, CHIT1, IFI27, KDM2B, TNFRSF1B, SFN, ST8SIA1, SCGB1A1, BGN, CST1, CTNND1, CD9, PARP14, PILRA, TP73, CXCL16, NBL1, SMPD3, MYL6, KRT23, ECE1, ARHGAP22, RPS2, LTF, NFATC2, DEFB4A, PAK1, FGFR2, RASD1, OXNAD1, APOL4, NHSL3, RCSD1, KRT6A, CTSC, S100A13, ATP6V0B, EBI3, SPC24, UNC119, ICA1, DHRS9, TNNI2, HSH2D, FAM107A, CD83, EPHA4, ANGPT2, OAS3, CD81, GALNT7, IL6ST, RPL31, CTSZ, LCK, CCL13, COX6B2, STXBP2, SRP14, BIRC5, GLRX, CYB561, EMB, LBR, FBXO32, SLN, NUAK2, PLD4, UTS2, ARHGDIB, TMEM45A, ZCCHC14, BLVRA, TIMM13, RPS18, PARP12, RARA, IL18R1, S100B, SSBP2, GHRH, RASGRP3, FOXP3, HADH, MUC4, CD27, LRG1, COL4A2, IQSEC1, TNFRSF9, UBE2Z, PLD1, VWA1, KYNU, TNFRSF11B, IL4R, MAPRE2, FCRL3, NDRG2, SEMA4A, MCC, HMMR, ANKH, TMEM119, GBP2, SLCO2B1, CPVL, CCNB1, CST2, ATM, CD24, CACHD1, CNDP2, MPP1, TGFBI, CCL3, WFDC2, LDLRAP1, NFKBID, RAB10, PLA2G2F, TAGLN2, CXCL11, FCGBP, CCL18, MGLL, BLNK, NLGN4X, H1-0, RPLP0, CLEC10A, CLDN5, CAPN12, PNOC, INPP5D, EPS8L2, STEAP3, PCBP2, CDK6, RPL26, LRRK2, RUNX3, TPSB2, MYBPH, UBE2L6, MS4A1, RAB30, TTC38, ITPR2, MND1, RNASET2, HES4, RFC4, EHD1, RNASEH2C, MALT1, PARM1, FUT3, STARD10, LDB3, SYNGR2, EPHB2, TDRP, MYH14, CIB2, DNASE1L3, SNRPD1, VAT1, AKR1A1, KRT8, TTYH2, EEF1G, ZNF831, MOXD1, BIRC3, DGKE, WFDC12, NAV1, NPW, SWAP70, TSPAN14, ARL14, GGT5, HERC5, NICOL1, DSC2, LSM3, PTAFR, CXCL17, STING1, PLBD2, CYFIP1, ABCB1, SLC29A1, RHOC, SNRPF, IRF4, CXCL14, RRBP1, SIRPG, TC2N, SLC35A3, INPP5F, CTSA, LAMB3, ATOSB, FXYD3, HHEX, SCNN1A, XAF1, CMPK2, IDO1, RPS16, PLTP, FHL3, GZMB, CDKN1A, SEMA3F, SPATS2L, JUNB, DSC3, RPL3, SERF2, WDFY4, EDEM1, MZT2B, BCL7A, NADK, RPL15, EIF4A2, STAB1, TSPAN1, SGTA, CSH1, GNG11, LTA, ANP32B, NME8, SCNN1B, IGFBP5, RBP1, PTPRJ, CYTH4, LTBP1, MZB1, PDE4DIP, PLD3, BCL2L11, ROBO1, S100A10, KLF13, CDCA7, FKBP11, TMEM140, ANXA3, FXYD2, ATP6V0E1, APLP2, CHRNA1, KLHL36, PHLDA1, RPL35A, ADA, AHR, IL2RA, BLK, RPS24, CCR1, NDFIP1, GPR157, STOM, TMSB10, DSG1, S100A14, LYN, GPC1, SLPI, DNAJC9, THEMIS, MUC16, RAP1GAP, ATG7, ACHE, MEF2C, LGI2, WNT4, TXNDC5, LAD1, CCR7, STXBP6, PEMT, TUBB2B, ABCC3, ZNF444, DUSP5, SERPINA1, SPARC, OASL, NDUFA12, SSBP3, STK17A, IL1RN, CTSD, STAT3, ADIRF, SLC2A3, CXCL6, UBE2S, TUSC1, ACTA1, KRT10, AQP3, COL1A2, RXRA, FCER2, NAT14, CD247, EEF1A1, SEMA5A, HDGF, RSAD2, KRT7, SERGEF, ZYX, KIF18B, HSP90AB1, LAIR1, ZC3H12D, ZBED11, EPSTI1, PRSS16, CD6, ABI3, ICOS, TREM2, IL18, BCL3, GRINA, EGFLAM, OLFM4, ASPG, CD8B, ELOVL4, IL1R1, ABCC4, FTL, VCAM1, ADAM28, DNMT3L, GIMAP4, PLA2G4C, TNFRSF25, TRAF3, DHX58, CD8A, PABPC1, NAAA, CPAMD8, SLC44A4, PRKCA, RAB33A, TSPAN17, ATP6V0C, FBLN5, PTMA, IFNGR2, GPR171, CXCR5, NUCB2, PCSK1N, PTP4A2, ANAPC15, CRYAB, TFDP2, NABP1, CYP4B1, CHID1, RPS27A, EPAS1, CBX3, SLC28A3, NAALADL1, TMEM131, KRT79, SFTPA2, CD200, TRIM22, CHI3L1, CAMK4, SMAD7, RPS21, ZC3H12A, KRT20, SRSF5, IFI30, RPS19, FCER1G, SHISA5, GADD45B, BAX, SSR4, APOC1, GAST, GSN, MKI67, SLC35E2B, ZAP70, HES1, SYNPO, MMP7, GGT6, RHOV, SOX2, IDNK, SERPING1, DNMBP, ADH7, CALML3, DBNDD2, SAMHD1, MMP9, HNRNPA1, IGFLR1, H4C3, ULBP2, NR4A3, LOXL4, ZBTB7B, AURKB, CH25H, PLA2G2A, S100P, FLNA, USP12, DMKN, HNRNPDL, SPINK7, NRP1, POSTN, COL3A1, TREML1, ST6GAL1, SNCG, GIMAP7, FRZB, A2ML1, CRB3, RPL30, LGALS14, UBL5, PCED1B, DUSP4, KEL, PCP4L1, IL15, LAYN, MCPH1, PXMP2, KCNK1, RALGDS, HMSD, CD22, SAA1, RPS25, FGL2, LSR, AGRN, CKLF, FLOT2, FEN1, FOXM1, CRIP2, APOBEC3G, GPR183, CRABP2, MAN1C1, LYZ, GBP1, IL4I1, ESPN, SP100, SGPP2, HLA-DOB, FMOD, DGAT2, RPL28, TPM3, FCGRT, GTSE1, IFIT1, GLTP, ISCU, HIF1A, MYO1F, PIM2, ICOSLG, ZNF296, IFI35, ARNT2, CLDN4, BTK, TEAD3, RPS6KB2, AOAH, PKM, CST4, SMCO4, TNFRSF8, ICAM5, PRKAR1A, BTN2A2, CSRP1, SELPLG, TCF4, ST6GALNAC6, TGFBR2, CIMAP1B, PPP2R3B, C12orf57, IL6R, S100A7, EFS, RPL19, MYBPC2, KRT4, COMMD3, IFI6, RRAD, IER3, SORBS3, CD80, KRT13, CTSV, CSF2RB, H3-3A, TMEM54, SEMA6A, SARDH, COTL1, HSPA5, CDC42, MCOLN2, CTLA4, SIT1, FMO1, PRDX1, SLC2A6, ZBP1, JUP, NACA, VMP1, MMP12, ASCL1, S100A16, PDE4D, NEBL, INSM1, NR4A1, GSAP, GM2A, HELZ2, DYNC2I2, TUBA1B, RPN2, KRT19, RPS6KA4, LRP1, APOBR, C6orf15, DERL3, FABP4, SUGP2, SERPINB13, RAB25, INPP1, TSHR, BMAL2, SNCAIP, SH2D1A, APOBEC3A, PTPRF, AGAP3, GSTP1, ATP6AP1, RHCG, PAIP2, KCTD12, PTPN2, TMPO, ACTN1, KRTDAP, SERPINB9, FLG2, BST2, XCL1, COL16A1, PTGDS, SH3BP4, IFIT5, ITM2C, CIITA, OGFRL1, PDIA3, MYCL, OAS1, GRHL3, KLF2, BHLHE40, LAPTM4B, IKZF4, CNN2, FGD2, CHRNA3, LILRA4, MPHOSPH9, YAP1, RHPN2, KRT33B, RAB5B, DCXR, ADAM23, AOC1, CABLES1, MISP, SPRR2D, CDC42EP4, TMEM51, CD1D, ATP1A1, RPL9, TOP2A, IRF5, CENPF, SAMD9L, ZNF33A, KLF10, CD79B, GPX4, SCAMP2, PLAC8, ACKR1, FEZF2, LAT2, TRIP10, CTSS, CD1A, COX6C, TYMS, ALAS1, TVP23A, KRT6B, MUC15, UBE2T, CXCL9, MALL, NAV2, FST, KRT17, PITPNM2, ENTPD1, TUBB4B, ANO9, CHCHD10, PLCG2, SATB1, STAT2, PRKCD, VASP, LIME1, SPIB, MAL2, ARRB1, NXN, ETV7, IVL, CCR2, SMPDL3A, MS4A6A, KIF13A, KIF22, EFEMP2, KRT75
